Gene lists read by software from the paper's tables and supplementary files (Rummagene). Names were converted to human gene symbols, whatever the organism studied; row order is not kept.

Genes (11): IL1RAPL1 PAK3 PCDH11X MAOB PLXNB3 GABRQ ATP6AP1 P2RY4 CACNA1F HS6ST2 GPR50
Column: v1.xml-Table_2-Gene

Genes (25): HTR2C HNRNPH2 GPRASP2 CXCR3 MAOA WNK3 BRS3 HCFC1 FRMPD4 PDZD4 BEX2 GLRA2 GABRE P2RY4 PCDH19 MECP2 ATP2B3 PSMD10 OPHN1 MCF2 SLITRK2 SLC9A6 PPP1R3F SH3KBP1 IDH3G
Column: v1.xml-Table_3-Variant_Info

Paper: PMC3289139
